Paper: PMC11217614
Gene lists read by software from the paper's tables and supplementary files (Rummagene). Names were converted to human gene symbols, whatever the organism studied; row order is not kept.

Column: mmc1.pdf-3-Gene
Genes (8): ATG5, ATG7, BNIP3, HPRT1, MAP1LC3B, PINK1, PRKN, ULK1
